Paper: PMC7162552 (part 3 of 4)
Gene lists read by software from the paper's tables and supplementary files (Rummagene). Names were converted to human gene symbols, whatever the organism studied; row order is not kept.

Column: pcbi.1007800.s009.txt--CHEA3_Mean_Rank; pcbi.1007800.s009.txt--CHEA3_Top_Rank; pcbi.1007800.s006.txt--Mean_Rank; pcbi.1007800.s006.txt--Top_Rank; pcbi.1007800.s007.txt--Mean_Rank; and 3 more
Genes (1609): POU3F3, ZNF365, TLX2, HOXB6, ZKSCAN7, ZNF672, MEIS3, ZNF438, ZNF416, MTF1, ZNF579, ZNF804B, PPARD, PBX3, RUNX3, ZNF441, ZNF558, ZNF177, PITX3, BCL11B, NR2E3, MSX1, IRF3, ZNF708, FOXD1, MLXIPL, FOXK1, HIC1, ZNF197, NFIX, ZNF354C, TBX3, ATMIN, ZNF292, TIGD7, ZNF606, WIZ, CEBPD, ZNF860, RHOXF1, ZNF426, E2F1, CSRNP3, NPAS3, TEAD1, NACC2, ZNF280A, IRX3, ZNF410, GMEB2, GFI1B, DRAP1, MEIS2, ZNF761, ZNF222, LYL1, RORB, MNT, SPZ1, ZNF667, CEBPA, ZNF530, ZNF425, ZNF260, SNAI1, ZNF483, STAT1, ZNF841, THAP3, ZIC3, ARID3B, ZNF71, NFIL3, ZNF649, NFXL1, ZNF511, TCFL5, ETV7, ZNF282, POU4F3, SETBP1, MBD2, POU5F1, ZNF12, ZNF524, ZNF354A, GATA5, ZNF682, ZNF609, SNAI2, ZNF597, E2F7, IRX1, SOX1, ZNF600, MBD3, PLAGL1, TPRX1, GMEB1, NFE2L1, KIN, BARX1, SRY, ZNF223, HOXB9, EBF4, ZNF319, ZBTB21, GLIS3, ATF1, HOXD8, HOXD4, FOXF1, ETV5, PA2G4, ELF3, ZNF385B, SOX10, ONECUT2, CEBPZ, ZNF837, ZSCAN30, ZHX3, NFKB1, ZNF75D, SHOX, MITF, ELF4, TCF4, ESX1, ELF2, ZHX1, ZNF7, KDM5B, ZNF689, HLF, MYPOP, SON, PATZ1, ZNF107, RFX5, TLX3, ONECUT1, GFI1, ZIC1, HOXB1, ZNF735, CUX1, MZF1, ZNF518B, ZNF782, ZNF341, FLYWCH1, ZBTB4, ZNF665, CREB3L2, SREBF1, ZNF658, ZKSCAN4, TBX15, ZNF616, ZNF100, KMT2B, ZNF821, FOXJ2, ZNF14, SOX2, PAX7, HOXA13, OVOL1, LHX1, SMAD4, TGIF1, ZNF121, L3MBTL1, JUND, IRF5, EGR3, ZNF814, ZXDB, ZNF552, BNC1, L3MBTL4, DOT1L, ZNF575, RFX4, FOXO3, ZNF274, ZNF644, NFATC3, POU2F1, ZNF713, BNC2, MSANTD4, ZNF614, HNF4G, ZNF620, AKAP8L, CEBPG, PRDM9, TIGD2, ZNF587, ZNF132, ZNF770, ZNF605, ZNF502, ZBTB12, ZNF208, ZBTB17, ZNF516, TIGD6, IRX5, TWIST2, ZNF680, POU1F1, NFATC2, ZNF221, ZNF585B, ZNF430, PKNOX1, ZNF143, NFE2L2, ZNF704, BATF2, ZNF454, ZNF117, HOXB5, MSC, VENTX, ZBED2, PHOX2B, SMAD1, GATA4, ZNF420, PLSCR1, HOXA7, ZNF382, HSFY1, ZNF793, STAT3, SREBF2, HOXC13, ZNF611, MYB, ZBTB44, ZNF703, HES5, ZNF577, ZNF92, ZNF101, DPF3, ZNF660, ZSCAN12, TBX18, ZNF583, ZNF718, KCMF1, ZNF99, ZNF396, ESRRB, ZFHX2, ZNF280D, HSF1, RHOXF2, ZNF783, ZNF469, ZNF724, HESX1, GBX2, DMRT3, PRMT3, ZNF75A, TCF7, POU3F1, STAT4, ZNF264, LHX9, ZKSCAN1, PITX2, SMAD9, ZIK1, MBD4, SAFB2, CHAMP1, ZNF777, HEYL, LHX8, XPA, TCF7L1, CXXC4, LEF1, ZNF584, ZNF83, MSANTD3, HES1, FOXG1, DMBX1, E2F5, ZSCAN25, ZNF613, HOXD9, ASCL2, CHCHD3, SIX1, ZNF345, ZNF253, TAL1, ZMAT4, SP1, ZNF823, IKZF3, ZSCAN10, VSX2, ZNF284, KLF8, ZNF236, ZBTB18, ZSCAN18, ZIM3, THAP6, E4F1, PRDM10, LIN28A, ZNF324, ZNF514, ZNF442, ZNF670, ZNF676, ZNF540, ZIC4, ZNF880, ARX, ZNF683, ZNF189, PAX1, SGSM2, ZNF853, ZNF20, ZFP90, ZNF488, MEOX1, XBP1, ZNF114, KLF14, SP110, PROX1, ZNF397, ZNF641, ZNF517, ZNF329, RELA, MBD1, ZNF518A, DR1, ZNF277, NANOG, ZNF791, MSX2, EMX2, TBX10, ZNF569, IRX6, ZBTB33, IKZF2, ZFP14, HOXB8, ZSCAN4, ZNF354B, NFATC1, DPF1, USF1, PAX5, NR5A2, ELF1, ESR1, RFX6, NFIA, ZNF202, ZNF84, RFX8, FOXM1, ZSCAN29, PAX4, NEUROG1, TIGD5, ZNF419, GLIS2, TERB1, ZNF287, TFAP2E, ZNF181, ZNF581, NFIC, ZNF737, CREBL2, ZBTB43, ZNF492, MLX, ZNF112, ZGLP1, TFCP2L1, ZNF560, TRPS1, TBX19, GRHL3, MAF, ETV1, SOX14, ZBED11, ESR2, TFEC, MBD6, CIC, SMYD3, HOXC11, ZNF432, ZNF45, ZNF623, TCF15, ZFY, ZNF619, ZEB2, DMRT2, HOXA6, GBX1, NR2F1, ZNF827, FEZF1, ZNF594, TP63, ZBED3, EBF3, NR1H4, ZNF26, THAP11, ZNF706, SKI, SCRT2, ZSCAN16, ZNF256, DMRTA2, ZNF484, ZNF324B, ZBED6, HNF1A, ZKSCAN2, MYCL, PURA, RFX2, JUNB, TBX2, ZBTB26, ZNF37A, NR4A3, THAP1, KLF5, ZNF77, IRF1, PRRX1, MXD1, THAP4, ZNF878, ZNF529, PBX1, ZNF732, ZNF681, CEBPE, ZNF646, TEAD4, ZNF230, INSM2, HOXD12, MYF6, HES6, TWIST1, ZXDC, ZNF474, ZBTB25, ZBTB48, FEZF2, HOXA1, ZNF548, NAIF1, ZNF557, DLX5, ZBTB38, BHLHA15, E2F4, ZFP42, ZNF618, DMRTC2, ZNF564, ZFHX3, ZNF764, ZNF449, ZNF624, GSX2, WT1, ZNF385C, SOHLH1, ZBTB6, ZNF607, MLXIP, MAFA, BATF3, ZBTB40, ZSCAN20, DLX4, ZSCAN5B, ZIC2, ZNF57, HOXB2, IRF9, ZNF44, INSM1, ALX3, ZNF232, HMX2, KDM2A, BMAL1, CREB3L4, ZNF562, SP4, ETV4, PRDM6, BHLHE23, ZNF385D, FOXD4, IKZF1, ZSCAN23, CREBZF, HLX, ZNF707, ZBTB34, CREB3, CLOCK, HSFY2, THRB, PIN1, ZNF705B, ZBTB45, ATF7, TCF21, MEOX2, TCF12, ZNF160, HMGA1, FOSL1, ZNF536, ZNF234, FOXD4L6, CXXC5, PREB, ZNF219, SATB2, ALX1, KLF2, IRF4, PBX2, TRERF1, ZNF688, HHEX, SP140L, TBX22, VAX2, PCGF2, ATF5, HMGA2, FOXJ3, SP8, ZBTB47, STAT5B, CUX2, JRKL, KLF7, DBX2, TMF1, PRR12, FOXP3, ZBTB24, BACH1, FOXA2, SIM2, FOXN2, EBF2, CDX1, ZNF423, HIVEP1, ZNF280B, AKAP8, HOXC4, SALL3, ZNF398, PROX2, ZNF844, SNAPC4, TFAP4, SPDEF, HDX, ATF6, ZBTB49, ZNF70, LHX6, FOXB2, NFE2, MIXL1, THRA, HOXC9, KLF4, ASCL1, ZNF300, ZNF799, ZNF436, OSR1, NFYC, FOXF2, ZNF865, PHF21A, PDX1, MBNL2, GPBP1L1, NCOA1, SOX4, ZNF460, ZNF90, MECOM, ZNF510, FOXL2, EBF1, HEY1, MTF2, ZFP41, ZNF239, FOXL1, GATAD2A, ZNF136, CTCFL, PRDM14, ZNF845, ZNF705A, SOX17, ZNF34, EGR2, BSX, CDX4, SIX3, EOMES, TCF24, ZNF630, ZBTB8A, ZNF157, ARID3A, GPBP1, VEZF1, KCNIP3, ZZZ3, PAX9, ZNF443, ZNF471, GCM2, ZNF296, ZNF556, BHLHE22, ZNF787, TOPORS, ZNF428, ZNF124, ZNF280C, ZNF467, ZBTB1, CREB3L1, GSC2, KAT7, MEF2A, UBP1, PITX1, MXI1, FEV, THAP5, NR6A1, GTF3A, VAX1, ZNF684, ZNF140, ZNF43, HOMEZ, DUX4, FOXO1, ZNF440, NANOGNB, TGIF2LX, POU3F4, HOXD1, ZNF728, HOXA9, GRHL2, HEY2, CREB1, CPEB1, ZNF195, ZNF541, ZNF76, CENPT, ATF3, ZNF766, ZNF749, ZIC5, TBX4, ZNF335, ZSCAN26, ZFP57, TCF7L2, TERF2, ISX, ZBTB11, ZNF662, ZNF385A, RFX3, BRF2, ZFP64, ZNF207, FOXD2, SPI1, GLI3, ZNF211, ZNF674, ZNF879, DNMT1, NFYA, ZNF233, FOXO6, ATOH8, GLI2, ZNF830, ZNF28, ZNF776, TGIF2LY, SP7, JAZF1, BATF, TET1, ZBTB3, UNCX, CENPB, SP6, ZNF74, MAFB, CDX2, TAL2, DRGX, ZNF653, ZNF490, RAX, ZNF497, MXD3, ZBTB20, TGIF2, HSFX1, ZNF248, HOXB13, ZNF217, ZNF446, HIF3A, ZNF347, ZNF785, TIGD4, ADNP, ZNF883, ZNF320, ZNF404, MECP2, GTF2B, ZNF48, HMBOX1, ZBTB16, THAP9, VDR, ONECUT3, ZNF286A, ZNF519, MSANTD1, ZNF615, NFIB, ZNF846, ZNF555, FOXC1, ZBTB2, RAX2, PHF20, LBX2, RLF, ZSCAN32, MEIS1, SOX3, TP53, TSHZ1, OLIG2, GATAD2B, GATA6, ARID5B, RARA, IRF6, HINFP, OTP, ELK3, DEAF1, ZFP62, CENPS, SCAND3, ZBTB39, ZNF808, ZNF554, NANOGP8, MNX1, TEAD3, ZNF804A, REST, ZNF639, YBX3, ZNF503, SMAD3, FOXP4, ZNF322, TET2, TP73, GABPA, KLF12, KLF13, JRK, ZNF709, IKZF4, ZNF512, ZNF610, IRF8, ETV2, DMRTB1, POU2F2, NCOA2, ZNF551, ALX4, DLX2, ZNF485, ZUP1, ZNF235, ZNF700, ZNF445, TBX20, ATOH7, HIVEP2, PLAG1, BMAL2, ZNF599, ZNF213, STAT6, SMAD5, TCF20, ZNF169, ZNF273, ZNF773, DACH1, SIX4, ZNF813, PAX3, FOXC2, NR1D2, ZNF595, HOXB4, ZNF224, ZNF574, ZNF10, ZBTB8B, TFEB, GLI4, RORA, LHX2, RXRA, ARID3C, HES4, GCM1, ZNF487, ZNF570, TSHZ2, ZFX, ZNF701, EVX2, ZNF747, THAP12, ZNF18, DLX6, ZNF479, ZNF418, CRX, ZNF429, HOXC8, BPTF, AEBP1, YY2, ZNF367, TBX6, ZNF546, ZSCAN2, IRF2, ZNF780A, HOXA11, ARNT2, HOXD11, SLC2A4RG, GATA3, BCL6, E2F6, TSHZ3, FOXB1, ZNF507, GLI1, GATA1, FOXP1, ZNF721, MYNN, FOXD3, SATB1, ZNF254, NEUROD4, FOSB, FOXN3, ZNF780B, ZNF506, EHF, FOXI1, KLF11, E2F3, SEBOX, NR4A2, ZFP28, NRF1, ANKZF1, LHX3, HMG20B, TERF1, TCF3, ZNF580, NEUROD1, ZBTB7A, MYSM1, FOXI2, ZNF789, ATF2, ZNF669, ZNF174, ZMAT1, ZNF648, PRDM13, ZNF266, ZNF311, JUN, ZNF165, CC2D1A, ZEB1, FOXA1, NFATC4, ZNF263, LBX1, TFDP2, EN2, CCDC17, GLIS1, ZBTB10, FOXH1, ZKSCAN3, NR5A1, ZNF32, DBX1, ZNF525, ZNF415, NME2, ZSCAN5A, SCML4, ZNF534, ZNF23, PBX4, RARG, ZFP3, POU4F2, ZNF572, AIRE, E2F8, NFX1, TTF1, ZNF251, CAMTA1, ZNF763, ASCL3, ZNF394, ZIM2, KLF16, POU5F1B, MAX, TFDP3, BACH2, ZBTB32, ZSCAN21, HOXA3, ZNF141, GTF2I, ZFP92, EMX1, ZNF705D, OLIG1, SOX30, RUNX2, SPIB, PCGF6, LIN28B, HNF1B, IRX2, CGGBP1, NRL, MAZ, GTF2IRD2B, HAND1, NCOA3, ZNF182, THAP7, ZNF19, HNF4A, SKIL, FOXD4L3, GZF1, ZNF302, ZNF586, ZBED5, RXRG, MYCN, ZNF326, NPAS4, ZNF91, DZIP1, HMX3, BARHL2, HOXA5, ZNF138, HSFX2, BBX, ZNF852, CSRNP1, ZNF318, TIGD3, HES7, ZFP30, GTF2IRD2, TBPL2, ARID2, MTERF4, ZGPAT, ZNF444, JDP2, ZNF358, NKRF, PRDM8, TFAP2D, SOX18, SIX6, FOXJ1, TFE3, ZFP91, ZNF792, ZNF451, ZNF226, ZNF493, ZNF333, PGR, NR0B1, GRHL1, ZKSCAN8, ZNF146, ZNF576, RBAK, TFCP2, ZNF200, ZNF587B, HOXB3, ZNF343, ZNF816, ZNF501, SHOX2, ZNF275, ERG, DNTTIP1, ZNF875, PRDM12, NEUROD2, CAMTA2, HOXC10, NR1I3, NR3C1, ELK1, ZNF565, ZNF486, MEF2D, CENPX, GTF2IRD1, ZNF276, ZNF2, ZNF547, NHLH2, NR1H3, HIC2, HMGN3, LCOR, ZFP37, SOX21, KLF1, MTERF2, ZNF215, TCF23, CBX2, TFAP2C, TSC22D1, ZNF334, PROP1, CPXCR1, ZNF710, ETV6, NFAT5, ZNF350, FLI1, LIN54, SALL2, ZNF184, RFX1, HSF4, ZNF33A, ZNF626, SOX13, ZNF679, SOX11, HSF5, VSX1, HES3, TEAD2, SIM1, ZBTB42, FOXA3, ZNF716, ZBTB46, EGR1, ZFHX4, ZNF281, FOXD4L5, ZNF468, ATF4, CEBPB, ZNF8, ARGFX, ZSCAN1, HOXA2, ZNF736, ZNF675, ZNF526, GSX1, AKNA, DUXA, MKX, SIX2, POU6F1, ZNF337, ZNF805, SIX5, ZNF578, HOXA4, RAG1, MYT1L, RARB, TFAP2A, ZNF727, MGA, PLAGL2, ZNF414, FOXS1, GSC, LHX4, TBX21, ERF, ZNF22, HSF2, CREM, THAP10, CENPA, BAZ2B, ZNF589, RORC, HOXC5, CXXC1, CTCF, ZBTB41, ZNF668, HOXA10, IRF7, ZNF549, CDC5L, ZNF550, SOX5, SPIC, TBX1, OVOL2, ZNF696, ZNF316, TBPL1, MEF2C, PRDM16, CARF, NR1I2, AHRR, YBX1, ZNF512B, AEBP2, PAX6, ZNF41, ZNF563, ZFP69, SOX15, ZNF148, ASH1L, ZNF774, ZNF268, NEUROD6, MYRFL, SP9, ESRRA, SETDB1, ZNF596, NR3C2, PRDM4, ZNF568, ZBTB7B, POU2AF1, AHDC1, NOBOX, ZNF79, FERD3L, MYC, FOXD4L4, ZNF652, ZNF93, ASCL4, HAND2, MYRF, POU4F1, ZNF175, ZNF775, STAT5A, SPEN, REL, ZNF69, ELK4, ZNF711, NR1D1, TBXT, ZNF513, ZBTB22, ZNF433, HBP1, ZNF384, FOXN1, THAP2, FOXQ1, KLF10, BARHL1, SCRT1, ZNF346, SOX7, NOTO, NR2F2, USF3, ZNF717, PAX8, EEA1, L3MBTL3, ARHGAP35, ZNF532, PRDM5, ZBED4, HOXB7, ZNF283, OTX2, ZNF521, SNAPC2, FOS, FOXK2, ZNF784, ZFP82, ZNF627, SRF, DPRX, BCL11A, FIZ1, EN1, HOXC6, ZNF155, ZNF135, ZNF714, ZNF655, MYOD1, KLF3, TIGD1, NEUROG3, ZNF628, USF2, MEF2B, ZBTB14, ZNF699, DMRTA1, FOXN4, FOXI3, ZNF585A, OTX1, ZNF687, SNAPC5, ZNF229, ZNF212, ZNF608, ZNF582, ZSCAN5C, BAZ2A, ZNF790, ZNF671, KDM2B, REPIN1, EGR4, ZNF592, ZFP2, ZNF35, DLX1, ZNF561, ZFAT, ZNF98, ZNF567, ZNF573, TFDP1, NEUROG2, ZNF304, ZNF843, ZNF133, TBX5, FOXP2, PURG, ZNF740, ZNF214, REXO4, HES2, CREB5, SOX6, YY1, ZFPM1, MXD4, BHLHE41, FBXL19, RBPJL, ZNF25, ZNF678, PRRX2, FOXR2, ZNF831, ZNF496, FAM170A, MAFK, ETS1, ZSCAN22, ZNF559, ZNF331, MYT1, NFE2L3, ZNF366, ST18, BHLHE40, POU3F2, DACH2, MYF5, FIGLA, ZNF431, FOXE3, ZNF142, ZFPM2, KMT2A, ZNF408, GATA2, ZNF691, RBCK1, ELF5, RBPJ, NR2C1, BARX2, ZNF765, ZNF750, LMX1B, ZNF705G, DMRT1, BHLHA9, SNAI3, NR1H2, MAFG, ARID5A, ZNF362, ETS2, ZNF629, SOX8, PURB, ZNF66, RHOXF2B, ANHX, NPAS1, TEF, LMX1A, THYN1, KLF6, TBP, TET3, CASZ1, PHF1, TBR1, NFKB2, NHLH1, MESP2, HIF1A, SAFB, ZNF257, ZNF30, ZNF180, ZNF85, FOXR1, LHX5, ZXDA, RXRB, PKNOX2, MYOG, ZNF695, ZNF746, NPAS2, PEG3, CREB3L3, DBP, ZNF80, ZFP1, DLX3, SOX12, NR2F6, ZNF407, ZNF33B, ZNF888, IKZF5, SKOR1, ZNF383, RFX7, ZNF462, ZNF891, ZNF692, DDIT3, ZFP69B, ZNF491, ZNF439, LEUTX, HOXD13, GLYR1, ISL1, SP2, HIVEP3, ZNF835, POU2F3, TLX1, ZNF470, SCX, SP100, MTERF1, STAT2, ZNF544, ZNF786, ZNF480, AHR, NR4A1, MTERF3, ESRRG, SP5, ZNF395, ZNF625, FOXE1, ZNF227, ZNF566, ZSCAN31, ATOH1, ZNF417, ZBTB37, ZSCAN9, SCMH1, SP140, ZBTB5, ZHX2, MAFF, RELB, KLF9, ZNF621, PPARA, ASCL5, OLIG3, ETV3L, ZC3H8, ZNF598, EVX1, POU6F2, DMTF1, ARNT, ZNF81, ZNF543, ZNF771, ZNF17, ZNF829, ZNF391, ZNF317, AR, SALL4, PRDM15, RUNX1, ZNF571, POU5F2, ZNF250, HOXC12, E2F2, PAX2, GLMP, ZNF726, ZKSCAN5, ZNF729, KLF15, ZNF154, PRDM2, KLF17, ZNF850, PHOX2A, FOXO4, ZNF778, PPARG, MSGN1, ZBTB7C, ZNF461, RBSN, ZNF836, NR2E1, ZNF664, ZNF225, THAP8, ZNF205, ZNF527, RREB1, ZNF500, OVOL3, ZBTB35, ZNF3, SALL1, IRX4, ZNF24, HOXD10, ZNF285, HMG20A, NFYB, ZNF654, ZNF800, ZNF772, ZBTB9, PRDM1, LCORL, ATF6B, YBX2, SRCAP, TFAP2B, AHCTF1, HELT, EPAS1, ZNF528, SP3, ZNF768, HOXD3, MESP1, LTF, SOHLH2, ISL2, BCL6B, MYBL1, ZBED1, SETDB2, SKOR2, ZNF16, MYBL2, ZNF134, ZNF267, ZNF730, FOXD4L1, TRAFD1, ZNF697, ZNF677, ADNP2, ZNF473, POGK, FOSL2, HMX1, SOX9, CBLL2, PTF1A, OSR2, ETV3, CSRNP2, NR2C2

Column: pcbi.1007800.s009.txt--TFEA
Genes (89): MEF2C, BCL11B, HCFC1, POU5F1, STAT6, TAL1, LMO2, MAZ, GATA1, USF1, AR, TBX21, RUNX1, CTCF, MAX, ELF1, CHD2, SMAD4, BHLHE40, SMAD3, E2F1, ZKSCAN1, MYB, TBP, TCF3, STAT1, PPARA, MEIS1, IRF3, GABPA, E2F4, NELFE, POLR2A, CHD1, SPI1, CEBPA, SMC3, IRF4, TCF12, ZNF384, GATA3, KLF3, JUN, RELA, CEBPG, EP300, MEF2A, SMAD2, GATA2, MXI1, UBTF, STAT2, GATA6, HIF1A, USF2, SIN3A, EZH2, TP63, IRF1, JARID2, PPARG, MTF2, FOXL2, FLI1, NANOG, GFI1B, YY1, KAT2A, TP53, ZMIZ1, ATF4, PAX5, GATA4, TRIM33, ERG, MYC, JUND, RCOR1, IKZF1, MAFK, JUNB, GFI1, ETS1, CEBPB, TFE3, RAD21, NRF1, ZC3H11A, LYL1

Column: pcbi.1007800.s009.txt--ENRICHR; pcbi.1007800.s008.txt--ENRICHR
Genes (172): ZNF263, HDAC1, FOXA2, BCL11A, HNF4A, CHD7, BRCA1, EP300, ELF1, ZEB1, TAF1, BATF, GATA2, MAZ, TAL1, CEBPZ, ATF2, ELK1, ESR1, SIX5, KDM1A, STAT2, CTCF, E2F4, CREB1, SP2, MTA3, SIN3A, E2F6, NCOR1, CBX8, FOXP2, TAF7, SMARCC1, RXRA, FOS, ZMIZ1, CUX1, MYB, NSD2, FLI1, PRDM1, NFATC1, BCL3, GTF2F1, SMC3, ARID3A, ZBTB7A, CBX3, SREBF1, ZC3H11A, RELA, MBD4, TCF7L2, SMARCC2, TFAP2A, EZH2, ATF3, JUN, NFYB, IRF1, ZNF217, UBTF, FOXA1, SUZ12, CCNT2, ZKSCAN1, ZNF274, GTF3C2, MYC, ZZZ3, PAX5, SREBF2, STAT5A, STAT3, CHD1, ELK4, FOXM1, SP4, CEBPD, MYBL2, STAT1, HSF1, E2F1, POU2F2, NANOG, KDM5B, TRIM28, MXI1, SIRT6, ATF1, IKZF1, HCFC1, RNF2, TFAP2C, THAP1, HDAC2, BACH1, NR2C2, NR2F2, ZNF143, RCOR1, KDM5A, MEF2A, NFE2, ZBTB33, IRF4, RUNX3, FOSL1, SUPT20H, CHD2, CTCFL, SAP30, TEAD4, FOSL2, IRF3, EGR1, USF2, RBBP5, HMGN3, CBX2, SPI1, SETDB1, YY1, USF1, PML, CTBP2, HNF4G, GATA3, CREBBP, TCF3, ESRRA, KAT2B, TBL1XR1, RAD21, GABPA, WRNIP1, MAFF, PBX3, NR3C1, CEBPB, PHF8, NRF1, BHLHE40, MAFK, NELFE, MEF2C, POLR2A, CHD4, BCLAF1, JUND, NFIC, HDAC6, GATA1, KDM4A, TCF12, GTF2B, EBF1, RFX5, KAT2A, NFYA, MYOG, SMARCB1, SP1, MAX, POLR3A, REST, ETS1, ZNF384, SRF, TBP, MYOD1

Column: pcbi.1007800.s006.txt--REST_interactors
Caption: so that unity represents the best rank and zero the poorest. Fig 1 and **S5**  REST interactors and rank-ordered algorithm outputs for MCF7(shCon_vs_shREST).The first column contains proteins associated with REST extracted from the STRING database with a Combined Score>300. Subsequent columns contain ordered lists of Factors predicted to target the input list by the varous algorithms and associated libraries. If the same Factor appears multiple times, it is because there are multiple entries (e.g. ChIP-seq tracks in different cell lines) for that factor in the libraries mined by the algorithm.(TXT)  Click here for additional data file
Genes (114): JUN, DPF1, GATAD2B, ELK4, SNAI2, POU6F1, HNF4A, SMARCA4, SALL4, RAD21, FOXA1, KDM1A, TP53, PAX4, TAF1, ZNF395, HDAC2, USP7, PHF21A, SETDB1, MECP2, SP1, CHD4, HDAC1, SUZ12, HMG20B, CHD7, EP300, EGR1, SOX2, POU5F1, AR, ATF2, SIN3B, CBX4, SOX11, TBP, JUND, E2F4, ISL1, SMARCC1, CXXC1, GATAD2A, NR3C1, CARF, SOX4, TERF2, KDM5A, CTBP1, EED, SIN3A, SLC2A4RG, PTBP1, FOXG1, SOX9, MTA2, MBD3, NCOR1, SMARCB1, NFATC1, USF1, GTF2B, BATF, GTF2F1, RNF2, PML, HES1, SMARCE1, POU6F2, CBX2, NR2E1, DNMT1, NR1H3, NANOG, PPARG, STAT1, KDM5B, SP3, USF2, NEUROD1, MYC, CREB1, RCOR2, SIX5, NFATC2, PAX6, MECOM, BARHL2, HDAC6, NCOR2, NFYB, GATA4, E2F6, MTA1, CHD1, CEBPA, MTA3, PIN1, CREBBP, HDAC3, CTCF, GATA2, REST, CBX8, FOXK2, ASCL1, SNAI1, NOTCH1, RCOR1, ONECUT1, EHMT2, SMARCC2, EZH2, EBF1

Column: pcbi.1007800.s006.txt--MAGIC; pcbi.1007800.s010.txt--Factor
Genes (204): HDAC6, SIX4, JUN, STAT3, NFXL1, CTBP1, CUX1, NR2F2, SP4, ZMIZ1, TAF7, ZNF143, SP1, PTBP1, SIX5, BRF2, HDGF, ARID2, USF1, TRIM28, RFX5, RB1, BCL3, BDP1, ZBTB7A, HCFC1, TEAD4, ATF7, RXRA, ZFP91, NFIB, HSF1, STAT1, NFE2L2, MAFF, ZNF207, NR3C1, PAX8, CBX5, PCBP1, POU5F1, E2F6, ESR1, RAD21, MAFK, PHB2, ATF2, L3MBTL2, GABPA, REST, E4F1, FOSL1, FOSL2, PRDM10, TCF7L2, ELF1, SIN3A, KAT2B, SAP30, ZMYM3, MAX, CEBPB, UBTF, ESRRA, PAX5, SAFB, PHF21A, GATAD2B, NCOA6, SREBF1, NR2F1, POLR3A, PYGO2, MCM2, CREB1, HNF4A, BHLHE40, SMARCE1, HDAC2, MNT, PKNOX1, MTA1, TRIM22, SKI, MCM7, HES1, NCOA3, NONO, KDM1A, SRF, GATA3, DEK, NCOA1, NFE2, CBX8, FUS, NANOG, ZNF184, ZNF217, TBP, MYC, ZNF579, SP2, CREM, EGR1, ARID3A, FOXA2, EP300, SPI1, SMARCB1, PCBP2, ZNF444, ARHGAP35, PBX3, MTA2, ATF3, FOXM1, SMARCA5, EHMT2, CBX3, TBX3, CHAMP1, CTBP2, CHD4, ZFP36, ZNF263, SMARCC1, SMARCA4, TARDBP, RCOR1, FOXA1, MTA3, ZNF24, SRSF7, HNRNPL, ZBTB1, ZNF8, NRF1, NFYB, POLR2A, GATA2, TCF12, CHD2, IKZF1, BCOR, TFAP4, NFIC, DPF2, CHD7, RAD51, CTCFL, PRDM1, ZNF512B, FOXP2, RFX1, ZNF282, DDX20, FOS, CTCF, SETDB1, ZBTB7B, ARNT, SMC3, NEUROD1, ZC3H11A, ZBTB33, RBBP5, ETS1, MGA, ZZZ3, USF2, EZH2, ZKSCAN1, AGO1, HNRNPK, MXI1, YY1, AFF1, NR2F6, CSDE1, BACH1, MCM5, YBX1, RNF2, TCF7, SOX6, MAZ, RBM25, MIER1, MCM3, JUND, SRSF9, SUZ12, HDAC1, ATM, TOE1, NBN, NFRKB, CLOCK, XRCC5, ZNF274, SREBF2, DEAF1, HNF4G

Column: pcbi.1007800.s006.txt--TFEA; pcbi.1007800.s008.txt--TFEA
Genes (469): ELL2, SETDB1, NEUROD1, MLLT3, TFAP2A, SNAI2, DEK, SPI1, ZKSCAN1, ATF2, GFI1B, BCL11A, BRD3, CHD7, LDB1, MIER1, RAD51, ETV1, CHD2, MAX, TP53, RFX1, BCL3, USF1, FANCL, KDM5B, ZNF639, STAT5A, IRF1, NFIC, ELF3, HDAC3, TARDBP, PBX3, NME2, DIDO1, HSF1, HDGF, CAVIN1, KLF9, MEIS1, CDK7, ZNF740, CBX1, MBD2, GATA6, SREBF2, CTCF, XBP1, CIITA, TRIM28, RB1, CEBPG, NKX2-1, GATAD1, PKNOX1, EGR1, MAFG, TBXT, CTBP2, ZBTB11, NCOR1, TBL1X, ZEB2, GATA2, TLE3, HINFP, ZBTB7A, DEAF1, MITF, SOX9, SIN3B, GABPA, KLF5, TERF1, MED26, CBFB, FOXK2, NR2F6, GRHL2, RAD21, DDX20, BCOR, RELB, VDR, SMAD5, RBP2, ZNF83, OCA2, NFE2, ZHX1, JUND, KDM6B, SMARCC1, ZNF143, SMC4, ZFP36, BHLHE40, MAZ, CREBBP, NR1H3, HNF4G, ICE2, ZMIZ1, RBBP5, SAP30, ESRRA, MYC, FOSL2, STAT1, FOXA2, ESR2, ASXL1, MYCN, ZNF592, FOXA1, MEF2A, ICE1, SRF, NRIP1, CDK9, SMAD2, CCNT2, USP7, ETV6, HDAC6, ERG, ASCL1, SFMBT1, AR, LYL1, AFF4, NFKB1, TFDP1, FOXO1, JMJD1C, TAL1, CBX3, TCF7, SIN3A, SOX11, PGR, ELL, ZNF217, ZNF589, ETV4, ZMYND11, KDM4B, SP4, ATF4, BRF2, TCF7L2, JUN, TRRAP, SMAD1, DNMT3B, CSNK2A1, DPF2, ETS1, POU4F2, HCFC1, CREB3L1, AHR, KAT2A, NR2F1, IKZF1, MBD3, ZHX2, JMJD6, BRCA1, SMARCA4, ZNF24, ZNF263, TBL1XR1, SNAPC1, PCGF2, RXRA, KLF6, PPARGC1A, ZNF766, PHF8, CBX2, PTTG1, NFATC1, NFYA, CEBPB, FOXM1, HMBOX1, PAX6, RARA, MED1, MAFB, NONO, NR2F2, SVIL, EPAS1, CTCFL, BCLAF1, FOSL1, MYBL2, NSD2, RAC3, FOXJ2, NFKB2, TOP1, SMAD4, CDK8, TCF12, SIRT3, KDM1A, HIF1A, E2F6, CBFA2T2, EBF1, RUNX1T1, RUNX2, CREB1, NANOG, KLF13, MEIS2, CDK2, BCL6, ARID1B, ZC3H11A, ZBTB16, STAT5B, NR4A1, BMI1, NFYB, ZNF384, FLI1, NRF1, ZC3H8, SP1, ZNF644, BDP1, PRKDC, TCF25, SIRT6, ARNT, ZNF207, GTF2F1, NFE2L1, RYBP, ELK1, NFKBIA, SOX2, BAHD1, ATF3, CEBPZ, RUNX1, GTF2B, RELA, ELF1, CEBPD, PAX5, MTA3, ZNF175, E2F4, RNF2, KDM4A, SOX10, SMARCB1, MYB, EHF, ONECUT1, PYGO2, PALB2, ZNF584, BRF1, TERF2, NCOA1, ATF7, ESR1, HDAC1, THAP1, MEF2C, TFAP4, ARID1A, PAX8, SIX5, L3MBTL2, BMPR1A, ARID3A, ATF1, KAT2B, CHD4, CHD8, TAF7, TRIM22, EED, SOX6, STAG1, NIPBL, PDX1, PROX1, FOXP2, SND1, NCOA2, MTA2, HEXIM1, TWIST1, ATRX, SMARCC2, KMT2A, MAML3, OTX2, MNT, PBX2, FOXK1, CTNNB1, NOTCH1, HOXA9, DUX4, DAXX, CDK6, SMAD3, CBX4, MLLT1, SP2, NR3C1, GATA3, HOXB7, JARID2, PPARG, MAFK, GATA1, CRY1, ZNF197, BRD1, SNAPC4, DDX5, THAP11, ADNP, UBN1, BATF, HNF4A, ZNF318, GSPT2, YY1, NCOR2, MYOD1, REST, IRF9, LEF1, ELK4, CXXC4, HES1, ILK, EP300, MYNN, BMAL1, BACH2, NELFA, LMO2, IRF3, HHEX, TBP, SREBF1, HBP1, TCF3, SMC1A, KDM4C, FOS, NKX3-1, GTF3C2, NBN, TP63, ELF5, HMGN3, CTBP1, NKX2-2, STAT3, EZH1, ID3, ZFX, KMT2B, STAT2, CEBPA, TRIM24, RBPJ, PRDM1, ASH2L, ZNF165, TEAD4, POU2F2, TEAD1, SSRP1, LHX2, CLOCK, E2F5, ZZZ3, MAF, YAP1, KLF3, USF2, SMC3, SATB1, POU5F1, JUNB, TGIF2, SPIB, TFAP2C, CHD1, ZNF92, IRF4, ZBTB33, BACH1, SUZ12, ZNF750, NR5A2, ZBED1, EOMES, UBTF, KLF4, TCF4, FOXP1, MAFF, NR2C2, ZNF274, MTA1, HDAC8, MBD4, ARID2, TEAD2, BHLHE22, MXI1, ARRB1, TAF1, SIX2, CREM, NR1H2, TAF2, CREB3, HNF1B, BRD4, PRDM14, CDX2, EZH2, SGF29, E2F7, KLF1, RFX5, POU2F1, HOXB13, PML, BRD2, NCOA3, WRNIP1, NFRKB, RFX2, KDM5A, CUX1, EGLN2, TBX21, RCOR1, MEF2B, GATA4, E2F1, NFE2L2, ZEB1, HDAC2, TAF3, TSC22D4, PIAS1, RUNX3, GLYR1, IRF2, SOX13

Column: pcbi.1007800.s006.txt--ENRICHR
Genes (156): USF2, MYOD1, NR2C2, NR2F2, TCF3, ZMIZ1, SIN3A, SIX5, HDAC6, HDAC1, PBX3, HNF4A, MTA3, NR3C1, FOS, CREBBP, GABPA, SUPT20H, KAT2B, FOXA1, TFAP2C, SMARCB1, CTCF, IRF4, CBX3, CREB1, GATA2, CEBPB, CTBP2, JUN, ESR1, TBL1XR1, MYC, ATF1, RAD21, BRCA1, TAL1, NFE2, SPI1, ZNF143, KDM4A, PRDM1, MXI1, ZZZ3, HDAC2, MYB, FOXP2, ETS1, NFYB, TAF1, ZBTB7A, USF1, ZNF263, POLR2A, SREBF1, TCF7L2, GTF3C2, MAX, THAP1, BACH1, TRIM28, IRF1, MAZ, NELFE, ELK4, E2F1, ZNF274, CHD7, JUND, EGR1, CTCFL, GATA3, MAFK, BHLHE40, KAT2A, SP2, YY1, IRF3, NRF1, ZNF384, KDM1A, RFX5, NCOR1, CHD1, ESRRA, CUX1, ARID3A, MAFF, NFIC, NFYA, KDM5B, BCL3, TFAP2A, EP300, CBX8, SMARCC1, GTF2F1, CBX2, ELF1, POU2F2, ATF3, CCNT2, CHD2, SAP30, REST, RXRA, GTF2B, SP4, SRF, TAF7, EZH2, SIRT6, SETDB1, TCF12, TEAD4, MEF2A, E2F4, NANOG, ELK1, BCLAF1, STAT5A, ZNF217, RCOR1, NSD2, HCFC1, SUZ12, PAX5, SP1, RELA, RNF2, HNF4G, MBD4, STAT1, ZBTB33, ATF2, WRNIP1, MYOG, E2F6, EBF1, SMC3, KDM5A, CHD4, CEBPD, FOSL2, STAT3, PHF8, HMGN3, UBTF, FOXA2, RUNX3, ZC3H11A, GATA1, TBP, ZKSCAN1, FOSL1, RBBP5

Column: pcbi.1007800.s007.txt--ESR1_interactors
Caption: Estrogen Receptor alpha (ESR1) interactors and rank-ordered algorithm outputs for TCGA(Lum_vs_Basal).The first column contains proteins associated with ESR1 extracted from the STRING database with a Combined Score>300. Subsequent columns contain ordered lists of Factors predicted to target the input list by the varous algorithms and associated libraries.(TXT)  Click here for additional data file
Genes (313): NFE2L2, ILK, PIAS1, EZH2, CREB1, TLE3, CDK9, FOXP3, DDIT3, RBM39, PALB2, GLI1, CDK8, NKX3-1, RELB, DDX5, ZBTB35, CTCF, CBFB, PRDM1, CTBP1, HDAC3, THRA, MYB, TRPS1, TWIST1, HOXA10, TAF2, NFIB, ESRRA, KDM6A, SMC3, TFAP2A, SMYD3, FOXA2, E2F6, NR2F6, SMAD3, EP300, POLR2G, FOSB, NR5A2, EGR1, FOXO3, SP1, CEBPA, SKIL, ATF1, CDX2, BCL3, PTBP1, PAX2, KAT2B, DACH1, KLF4, ZNF182, SIRT6, ATF4, KDM6B, REXO4, USF1, ZNF282, ZBTB40, DNMT1, MTA3, ESR2, SIN3A, RBCK1, RBPJ, HDAC1, NANOG, NCOA2, SP2, SVIL, BMI1, RBFOX2, E2F1, NR1H4, MCM7, AHRR, BRD2, KDM1A, THRB, ISL1, ZMIZ1, SMAD2, HSF2, FOXG1, RBBP5, CHD1, LCOR, GTF2B, NME2, SIRT3, BMAL1, GATA2, MYC, ETS1, E2F3, NR0B1, HOXB13, SMC1A, HDAC2, RXRA, SPI1, FOXA1, CXXC5, ZNF366, KLF5, BMAL2, TFAP2C, LEF1, DNMT3B, TP73, HOXD9, KAT2A, TRIM28, COPS2, HNF1A, SAFB2, NCOA3, ETV4, CDK2, RAD51, FOXK2, SOX9, PRKDC, SREBF1, BCL6, ZNF335, SPEN, MIER1, PBX1, SOX2, NR5A1, HEXIM1, RB1, RUNX1, FOXO4, HNF4A, STAT4, E2F4, NCOR1, RARG, YBX1, PIN1, SMC4, CEBPB, FOXO1, POLR2B, ARNT2, HIF1A, STAT1, ZBTB16, TRRAP, HMGA2, BRCA1, JUN, ESR1, ATF3, PRDM10, TBX3, CHD7, POLR2A, HOXA9, EGR4, NOTCH1, FOXC2, RAD21, EPAS1, ZEB2, RARA, ASH2L, GATA4, TBP, TBX1, MYOD1, NCOR2, SP7, CLOCK, SOX4, SMARCA4, ASXL1, FOXC1, BRD4, ZNF398, BPTF, PAX5, NR2C1, RFX4, RAG1, NR2F2, ZNF217, FOXL2, LDB1, TOP1, GATA3, POU2F1, ATF2, ATM, MITF, JUNB, ARID1A, NR2C2, NCOA1, MECP2, PRDM16, NR3C1, MTA1, STAT5B, NFATC4, PHB2, FOS, HDAC6, LCORL, AGO2, ZNF703, MED1, CTNNB1, POLR2H, RELA, TRIM24, SP3, GATA1, PPARGC1A, ZNF365, HIVEP3, SAFB, ICE2, KDM4A, GRHL2, NRIP1, CREBBP, PLAG1, SKI, AR, GLI3, REL, SPDEF, PRDM2, SMAD4, AHR, NFYA, STAG1, JUND, MYCN, ARID5A, NPAS2, ELF5, TCF20, POU2F2, POU5F1, TP53, FOSL1, YY1, FOXP1, MBD2, PAX8, GTF3A, KDM4B, STAT3, POU4F2, GTF2A2, PATZ1, NCOA4, EHMT2, ESRRB, RUNX3, DBX1, CDK7, EGR3, NSD2, XBP1, TRIM25, DMRT1, XRCC5, GTF2F1, MAF, MYBL2, POU4F1, STAT6, IRF5, NR2F1, SNAI2, KLF9, JMJD6, BARHL1, RAC3, KDM5A, SETDB1, RUNX2, NFKB1, HIC1, ETS2, PCGF2, KMT2B, USF2, STAT5A, CDK6, E2F2, WT1, SUZ12, MTA2, NCOA6, ZEB1, PGR, ARNT, PITX2, FOXM1, NKX2-1, AGO1, SMARCE1, SNAI1

Column: pcbi.1007800.s007.txt--TFEA
Genes (471): SNAI2, MYC, EOMES, E2F7, MNT, RBBP5, EZH1, RUNX1T1, HEXIM1, ARRB1, ADNP, TFAP2A, TRIM24, ID3, HNF4G, HDAC3, KLF4, FOXK2, DEAF1, CEBPD, TAF2, SMAD4, NKX2-1, TRIM22, SMAD5, PML, RELB, NKX2-2, TBL1X, MEIS2, FOS, BRF1, SOX11, MTA3, CTNNB1, MTA1, NFYB, GATA4, CEBPB, ELK1, TWIST1, SRF, PBX2, ZBED1, CLOCK, BCOR, TBXT, MEF2B, ATF3, ETV1, SMAD1, DNMT3B, FOSL2, SGF29, CTCF, NCOA3, ZNF589, NFKB2, RFX2, KDM6B, HES1, CHD8, ZNF83, STAT3, KAT2A, TOP1, ASH2L, SETDB1, PAX6, ZNF217, ELF1, HNF1B, IRF9, BCL6, NELFA, SOX10, FOXM1, PRDM1, ZNF92, POU4F2, SREBF2, CEBPA, NR2F1, ARID1A, SPIB, HDAC8, CBFA2T2, SPI1, SMC3, ESR1, ATF7, NCOR1, GATAD1, TRRAP, NCOR2, BMAL1, NIPBL, PCGF2, MYBL2, ZNF175, KMT2B, CEBPZ, MYOD1, ONECUT1, ELF5, FOXJ2, NFIC, ARID1B, MAF, MED1, ZNF274, REST, SMC1A, BRD2, BRCA1, MYB, RXRA, DDX5, THAP1, SMARCC1, ZMIZ1, JUNB, CRY1, NSD2, ZNF639, EP300, IKZF1, TERF2, HSF1, JUND, IRF3, LHX2, GABPA, AR, HOXA9, CDK7, MAML3, SNAPC1, TBP, DEK, TAF1, UBTF, TFAP4, ZBTB33, CREB1, ATRX, FOXA1, BCL3, ZNF143, ZNF750, PROX1, RB1, BATF, MBD4, PDX1, NFE2L2, RELA, DPF2, JARID2, GTF3C2, SMARCA4, CHD2, ZZZ3, SP4, HBP1, HDAC1, NFATC1, TSC22D4, MAZ, ZNF263, ZBTB16, NFKB1, KLF13, CAVIN1, ASXL1, KLF9, BRD4, KDM4A, ASCL1, TCF7, LYL1, TLE3, ELL2, NANOG, CBX1, CREBBP, PKNOX1, CXXC4, HDAC6, MTA2, FOXP1, RFX1, RFX5, NR5A2, ARNT, BDP1, ATF4, TBL1XR1, RUNX3, ZFX, BRD1, ELL, ZHX2, NFKBIA, HINFP, NKX3-1, CDK8, GTF2B, CSNK2A1, FOXO1, MBD1, PYGO2, RBPJ, PTTG1, HCFC1, NR2C2, CDX2, CBX4, TEAD1, SOX9, POU2F1, PBX3, NOTCH1, EGR1, ZEB2, CCNT2, TERF1, ZNF584, MIER1, KAT2B, UBN1, NCOA1, GTF2F1, MBD2, AHR, WRNIP1, KDM4C, CBX3, TEAD2, TCF4, LMO2, STAT5B, CTBP1, GATA1, NR3C1, TAF7, FANCL, CEBPG, SIX2, GATA6, E2F4, KLF5, STAT5A, RAD21, MAFK, NBN, CHD7, EZH2, NFYA, HMBOX1, BCL11A, BHLHE40, ZMYND11, SOX2, BRF2, SP2, XBP1, TP53, SMARCC2, BACH1, FOSL1, TBX21, HHEX, GLYR1, STAT1, MAFG, FOXK1, DUX4, ZHX1, EBF1, NR1H3, EED, BHLHE22, CBX2, OCA2, HMGN3, AFF4, MYCN, MYNN, SOX13, ETV4, SNAPC4, ZEB1, RAC3, JUN, GATA3, NONO, ZNF197, KDM5B, SMAD3, CTCFL, NRIP1, SMC4, RYBP, MLLT3, BACH2, E2F1, BAHD1, VDR, USP7, SVIL, MEF2A, NR4A1, OTX2, ESRRA, KLF6, NEUROD1, HDAC2, FOXP2, TGIF2, SSRP1, RUNX2, ZNF318, RAD51, TARDBP, PHF8, MBD3, ZBTB11, JMJD6, IRF2, TFDP1, TRIM28, ZNF644, E2F6, CDK2, SIRT3, BMPR1A, HNF4A, ICE1, ATF1, SREBF1, CHD4, CHD1, ZC3H8, LDB1, THAP11, HOXB13, EHF, FOXA2, KMT2A, CREM, POU2F2, ZFP36, EGLN2, PALB2, TAF3, ZNF207, ETS1, KDM5A, CDK6, USF2, CREB3, SIN3A, CBFB, HOXB7, MLLT1, SUZ12, GATA2, EPAS1, TAL1, PRKDC, PAX8, YAP1, SAP30, GSPT2, ILK, ELK4, TCF7L2, NFRKB, RBP2, NR2F2, GFI1B, NR2F6, YY1, ATF2, RUNX1, MAFF, ARID3A, ZKSCAN1, ZNF766, ESR2, ZC3H11A, KDM1A, MEIS1, HDGF, MAX, CIITA, CREB3L1, TCF25, KLF3, SIX5, BCLAF1, TEAD4, MAFB, TP73, SATB1, DIDO1, ZNF592, BMI1, NME2, USF1, ICE2, TCF3, TFAP2C, ETV6, KLF1, LEF1, ELF3, SND1, PGR, STAG1, SP1, POU5F1, PIAS1, CTBP2, JMJD1C, ZNF165, PAX5, NR1H2, SIRT6, PRDM14, ARID2, MEF2C, MED26, ERG, KDM4B, RNF2, PPARG, SMARCB1, ZBTB7A, MITF, DDX20, CDK9, DAXX, RCOR1, NFE2L1, BRD3, FLI1, ZNF740, L3MBTL2, SMAD2, IRF4, SIN3B, GRHL2, NFE2, TP63, IRF1, TCF12, ZNF384, MXI1, NCOA2, PPARGC1A, CUX1, HIF1A, SFMBT1, E2F5, ZNF24, SOX6, NRF1, STAT2, RARA
